Source: Rummagene, which extracts columns of genes from supplementary tables. Genes are given as human symbols even where the study used another organism, and not in the table's order.

Genes (5): HLA-DQA1, HEATR5A, HLA-DPB1, SH3BGR, AMN1
Column: 41598_2021_82986_MOESM1_ESM.docx-0-Associated_Gene
Caption: multiple regression analysis was carried out to compare poor-responders (i.e. Group_0) and responders (i.e. Group_**1**)  Supplementary Information

Paper: PMC7925550
